Source: Rummagene, which extracts columns of genes from supplementary tables. Genes are given as human symbols even where the study used another organism, and not in the table's order.

Genes (5): GRIN2B GRIA2 RIMS1 GRIA3 GRIA1
Column: 41467_2024_53729_MOESM1_ESM.pdf-25-Protein

Paper: PMC11550395
